Paper: PMC7251661
Gene lists read by software from the paper's tables and supplementary files (Rummagene). Names were converted to human gene symbols, whatever the organism studied; row order is not kept.

Column: Supplementary_Data4.xlsx-Supplementary_Table_S1-Unnamed_4
Caption: performed in two independent experiments, and proteins identified in both experiments are shown in **Table SIII**  Supporting Data
Genes (998): CCT4, DYNLL2, EIF3G, CTNND1, PXDN, YBX3, GALNT10, NUDT21, RAB11A, DNAJC9, DENR, BSG, NT5E, PSMD8, TXNRD1, ULBP2, VCL, LMNA, PDAP1, HINT1, ARPC5, GNAI2, H3-4, CDH2, HEXB, EIF4A1, CSTB, TWF2, ARPC4, PTBP1, BLVRB, IQGAP1, SERPINE1, MCM3, BAIAP2L1, NUDT5, PGAM1, PKM, NSFL1C, OIT3, ENO2, TAF15, SOD3, PCBP1, RAC1, EIF2S2, DNAJC8, MDK, HNRNPDL, PFKP, EFNA1, PABPC1, FUS, CS, CST3, NONO, LACTB2, RAB1A, KPNB1, NIT2, DPY30, APOE, RANGAP1, IMPA1, RPL34, FUCA2, HEXA, NUTF2, AGR2, RPL18, RPS16, EIF3I, DDX39B, DBN1, WDR1, HYPK, SRP9, RPS13, RPL36, DSG2, TP53I3, CALB2, PTMA, UBE2L3, PPP1CB, HDGF, SDC4, RPL12, TXNDC12, HSP90AA1, RBBP4, ELAVL2, CAPN2, CNBP, GNPNAT1, PHPT1, NME2, SRP14, PDCD5, CX3CL1, LRRFIP1, MTPN, GRN, ANGPTL4, PITHD1, GOLM1, RPLP1, PCBP2, PLIN3, RPL17, ELOC, NECTIN1, ELOB, PCMT1, BZW2, TWSG1, POLE3, RPS18, SSB, DBNL, PDIA4, LSM8, RPL10, GBE1, RUVBL2, HSPA4, CORO1C, CFAP20, CHCHD2, TPM3, PSME1, PSMC4, AKR1B1, RPS19, CXCL8, RPL30, S100A11, LCP1, HLA-B, PTGES3, SDC1, CLIC4, EEF1A2, IGF2R, SEMA4C, PDIA6, VPS35, FABP5, SRSF2, G3BP2, EPCAM, GLG1, ITGA6, CRK, PFDN5, ACTR3, SAFB, XRCC5, EPHB2, SRSF3, TACSTD2, RBKS, TNFRSF21, CALM1, SYNCRIP, SERPINA1, RPL10A, HNRNPUL2, TARS1, NQO1, ILF2, SEMA4B, SLC2A1, STMN1, NACA, PAFAH1B2, MDH1, ANXA5, DDAH1, PSMD11, RPL6, HPRT1, ARPC2, PDCD6IP, PTRHD1, RPS20, PPME1, MT2A, VASN, B4GALT1, KLK10, PGP, ITGA2, KRT8, CHMP1B, ITGAV, PXN, RPS27A, ERH, RPS10, RPS12, ATP6AP1, MARCKS, PRPF19, CBR1, PSMA3, CTSL, GNPDA1, CCT6A, THBS1, AKR1C3, PPP1R14B, RAD23B, KRT1, ILF3, MYL6, LRRC59, TIMP1, SFN, TIMP2, ARHGDIA, EWSR1, CIAPIN1, PLS3, SERPINA5, SNRPD3, TUBA1C, CANX, SF1, TUBA4A, CD9, CCT8, EIF3F, YWHAB, PPP2CA, NUDC, CNDP2, CLDN4, EEF2, RBM3, RPL37A, AGAP2, PSMA5, LMNB2, CRABP2, EIF1AX, PLOD3, PSAT1, DCTN2, PGD, TNFRSF12A, COTL1, COPS4, LAP3, FDPS, USP5, EZR, GPI, FAM3C, PSMD1, SDCBP, EIF2S1, SERPINB5, SERPINB6, CCN1, DNAJB11, LDLR, HAS1, TIMM9, FRAS1, SERPINB1, TXNL1, PPP1CA, MAP4, KLK6, SPP1, UBE2H, EIF3C, GNG5, TSN, GOT2, HNRNPC, NECTIN2, SOD1, PRDX2, ACYP1, HSPA1A, SGTA, PABPC4, ARPC1A, RCN1, NRP1, TNFRSF6B, MCM6, NIBAN2, FLNA, SERPINH1, YWHAZ, PAFAH1B3, SLC3A2, FSCN1, CDK6, PPL, LSM7, CCDC124, MET, EIF3B, EIF4H, CAB39, AK2, DHX9, BTF3, KRT19, MCM7, CAV1, CD109, CMPK1, L1CAM, TFG, PAK2, SH3BGRL3, PDLIM1, TAGLN2, LSM3, PNPO, NAP1L1, ACTN4, ATP1A1, UBE2V1, SF3A3, TUBB3, PSMB7, PPIA, CRIM1, LFNG, MSN, LASP1, SEZ6L2, RANBP1, PSMD12, HSPA8, SPINT1, IGFBP4, ITGB4, SNRNP70, MCM4, TBR1, RPL27, HNRNPL, PRKCSH, TALDO1, METAP1, EPHB4, HNRNPH3, G6PD, CTSC, FGFBP1, PTPA, PEBP1, RARS1, ADGRG6, GLO1, NPEPPS, UBE2N, GALNT7, SPTAN1, C1QBP, PRDX1, ITGB1, MYL12A, SNRPD2, PDIA3, OLA1, AP2B1, RALA, WFDC2, RPL27A, DDX17, TUBB4B, CNN2, CAST, PARK7, PATJ, UBXN1, GMPS, CDK1, PSME2, HNRNPK, EMD, PLAUR, RDX, PSAP, MTAP, TNPO1, TJP2, VCP, SRI, TSPAN1, COMT, BMP1, S100A16, THUMPD1, ITM2B, AARS1, JPT1, TPI1, RPA1, ALCAM, U2AF2, DDB1, UGP2, TXN, PRPS1, TCP1, NAP1L4, KTN1, TMEM132A, LGALS3BP, DARS1, RPS6, PYGB, CTSA, UROD, PPIL1, ALYREF, VBP1, HLA-C, TGM2, DPP3, SF3B4, CFL2, GLRX3, H2AC4, WDR77, SQSTM1, CTNNA1, CLTB, GALNT2, CYRIB, PSMA4, AP1B1, CHMP1A, ADSS2, YWHAE, NPC2, SH3KBP1, TPD52, ADAM10, ACTN1, CLNS1A, PAFAH1B1, PSMD9, GSN, NUDCD1, IGFBP6, ETF1, PCBD1, PSMB5, MANF, NBL1, DEK, RPL11, ACLY, CAND1, DBI, DCUN1D1, SRPX2, JUP, SGCE, CCT3, DTD1, RPS2, SFRP1, LAD1, MAGOHB, LTF, SUB1, PLAU, MDH2, PCBP3, PSMC6, RPL31, XRCC6, RPL23A, HARS1, KHSRP, HNRNPH1, RTN4, HLA-E, ARHGDIB, RPL29, SRSF1, GANAB, HNRNPA3, PPM1G, NRDC, SORL1, LGMN, RAB10, MIF, PLS1, AHSA1, FTH1, SNRPA, FH, SNRPE, PSMD14, ADAM15, ERP29, SF3B3, CZIB, VAPA, RPL7A, DPYSL2, RPS28, SERBP1, HMGB3, MEMO1, QSOX1, YWHAQ, CLTC, CDH1, NARS1, TRIM28, CBX5, PSMB3, LYPLA1, HSPG2, RPS26, GGH, OFD1, PSMC5, BZW1, SND1, CPPED1, RPSA, ACTL6A, LAMC1, CTNNB1, TFPI, IDH1, AKR1A1, BCAM, RAB7A, NUCLEOLIN, ACTR1A, LAMA3, KRT2, CACYBP, RPS27L, AHCY, ACTR2, ATIC, ST13, RNPEP, LSM2, NUDT1, FKBP1A, CLTA, EIF5A, RACK1, PSMA2, PLEC, CAPZB, CLSTN3, TGFBI, SSRP1, H2BC3, EIF6, IDI1, CNPY2, ADAM9, CD81, ERO1A, RBX1, FKBP4, EEF1D, APEH, SBDS, MAP2K1, ADAM8, PFDN6, CYCS, TINAGL1, HEBP1, SNRPB, ALDH9A1, USO1, RPS14, API5, DSTN, GNAI3, KRT10, CTSB, DAG1, CCT7, TPM4, PGK1, TES, NANS, FUBP1, SET, PCDH1, HNRNPUL1, PTK7, S100A10, CKS1B, GGCT, GSTO1, CDC37, TPD52L2, PSME3, IPO5, DNAJA1, ME1, TXNDC5, VPS29, B2M, VAT1, LOXL2, HMGCS1, P4HB, HNRNPA2B1, ARPC1B, GSR, SFPQ, ITGA3, PSMD2, NHERF1, GDI1, DYNLRB1, OSTF1, NUCB1, HPCAL1, VPS26A, NEDD8, PSMD10, GAPDH, GLUD1, HNRNPU, PPP2R1A, CAD, ATRN, RPL19, HSBP1, RPA3, B3GNT3, LTA4H, PRDX5, DSC2, MCAM, RPL28, DUT, RPS24, FLNB, S100A13, RPL8, MYH9, TIMM13, PIN4, PCSK9, PFDN2, HLA-A, ADIRF, IPO7, FKBP2, RUVBL1, MTHFD1, SNRPC, HNRNPD, HSP90B1, ADK, ENO1, ATP6AP2, GNB2, MAPRE1, KRT7, NME1, ARCN1, CLU, PRMT1, RPL21, ANXA2, TXNDC17, TMPO, UBE2K, PNP, PRDX6, SF3B2, ARPC3, TAX1BP3, PSMD3, EDF1, UBE2I, CAPN1, PVR, UBE2V2, CCT5, GLOD4, GSS, EIF1, BANF1, PRSS22, CCN2, EIF2S3, DDR1, RHOA, ST14, LSR, HNRNPAB, UBLCP1, FKBP3, ACTB, ALDOA, CIRBP, CTTN, PA2G4, CHMP4B, RPLP0, ADAM17, AMIGO2, ACP1, ACTC1, PRSS23, RPS4X, APP, ABCE1, PCNA, RPS17, FZD6, EIF4A3, CORO1B, AHSG, VPS4B, LMNB1, GSPT1, PRSS2, TPT1, RBM8A, ARPP19, IL18, PSMB1, OSMR, PSMB9, PSMC2, PSMB6, CETN2, KARS1, PPA1, RPS3A, RRBP1, CAPRIN1, RBBP7, STC2, RPL14, CARHSP1, GNAS, SRSF9, RNH1, NAA10, RPL13A, KPNA1, LGALS1, TCEA1, DCTD, CHORDC1, USP14, PSMG2, MAPK8, LZIC, PCNP, RPL4, UBE2M, COPB2, XPNPEP1, RPL35, BCAR1, RPS15A, FEN1, RPS9, PSMD13, PUF60, AXL, ADH5, PSMC1, CCT2, MCTS1, TNFRSF1A, VIM, S100A6, GDI2, HMGB2, EHD1, PITPNB, PRDX4, NAMPT, BOLA2, PREP, PTPRF, SUMO2, EIF4A2, PRDX3, SCRN1, ADPRS, ALB, UCHL3, RPL15, ANP32B, COPB1, ZRANB2, AK1, PPIH, STIP1, ACTN3, CLIC1, NT5DC1, RAP1B, JAG1, CFL1, XPO1, PSMD4, VASP, RCC1, EEF1G, APEX1, PSMA7, CALU, RPL32, PSMA1, H4C1, HSPH1, CALR, ZYX, RPL18A, ANP32E, RPS7, SNRPF, YWHAG, COX17, PPP3R1, CDV3, CDCP1, PPP5C, PFN1, DNASE2, UBA2, TUBB, RPL7, MAT2A, RPL24, HNRNPR, LDHA, RPL35A, HNRNPA1, APLP2, ALDOC, DDT, ANP32A, CSE1L, KRT9, WARS1, HSP90AB1, PAICS, CDH3, AIFM1, CRIP1, EEF1B2, NPM1, DKK1, RPL23, MCM2, RPL3, LGALS3, CFH, RPL13, YBX1, THBD, F11R, PPIB, SEMA7A, GOT1, RPLP2, KHDRBS1, HSPE1, EFHD2, TUBA1B, CDC42, AIMP1, TF, ACAT2, TFRC, ESYT1, AHNAK, SPTBN1, ANXA1, LAMB1, CBX3, EREG, PGM1, RPS8, EIF2B1, EIF3L, CAP1, FST, IDS, RAN, EIF3J, DYNLL1, BLVRA, CTSD, MTDH, ARF1, KRT18, CLSTN1, PSMA6, PLOD1, PSMB4, LAMB3, CAPNS1, ERP44, PSMC3, RPL22, CAPG, SERPINE2, TJP1, SKP1, OTUB1, RPS11, RPS25, VEGFA, CAPZA2, THOP1, EPHA2, UBE2D2, HSPD1, HSPA5, CANT1, IMPDH2, EEF1A1, OAF, PEPD, NASP, PSMD6, THYN1, PTMS, RCC2, STRAP, RPL5, SAE1, PSMB2, EIF4G1, COL6A1, LAMC2, FASN, EIF4B, LDHB, RPS21, RBMX, NAA15, RPS3, UBA1, AREG, RPS5, MARCKSL1, YWHAH, CAPZA1, SCP2, TKT, GCLC, ENOPH1, CD59, PRNP, TBCB, SEMA3A, G3BP1, PSMG1, CNN3, SYPL1, GPC1, ZNF207, SEC23B, CUTA, AGRN, CSRP1, TBCA, PFDN4, RAD23A, MATR3, PTX3, TPM1, ICAM2, PTPRK, UBE2A, HNRNPF, CACNG6, DLD, SDF4, HMGB1

Column: Supplementary_Data6.xlsx-Supplementary_Table_S3-Unnamed_4
Caption: and thereby identified 61 mRNAs expressed in Lu99 cells, but not in EBC-1 cells (**Table SV**)  Supporting Data
Genes (58): IRX1, GJA1, MME, IL13RA2, PSG5, SALL2, COCH, ARMCX1, GSTA4, CCNA1, LIMCH1, KRT23, ICAM1, KRT222, TMEM98, SERPINF1, EMILIN2, HKDC1, COL4A2, CA2, SPANXD, PRSS21, FAM171A1, PLAAT1, BCL2A1, CPT1C, BDNF, DYRK3, PLIN2, EYA4, PSG8, GPX7, TMEM154, XAGE3, NDUFC2-KCTD14, FAM162B, MFAP2, QPCT, NIBAN1, COL5A2, SLC2A3, PROS1, C1orf54, FAR2, RBP7, TCF21, CTHRC1, KCNJ8, BST1, PSG1, FGF2, FGF5, CTSS, CMBL, AARD, PLBD1, FEZ1, KCNG1
